Paper: PMC13679629
Source: Rummagene, which extracts columns of genes from supplementary tables. Genes are given as human symbols even where the study used another organism, and not in the table's order.

Column: v1.xml-Table_2-Gene
Genes (7): SYCE1, SYCE2, SYCP1, SYCP2, SYCP2L, SYCP3, TEX12
